Gene lists read by software from the paper's tables and supplementary files (Rummagene). Names were converted to human gene symbols, whatever the organism studied; row order is not kept.

Genes (8): CCL2, ELN, GPX3, PCOLCE2, PLA2G2A, SERPINE1, THBS4, TNC
Column: 13073_2025_1580_MOESM1_ESM.pdf-3-Epicardium

Genes (8): APOD, APOE, DLK1, GDF15, PLA2G2A, POSTN, PRG4, PTGDS
Column: 13073_2025_1580_MOESM1_ESM.pdf-3-Ground_state

Genes (1047): ABCA10, ABCA6, ABCA8, ABCA9, ABCB1, ABCC9, ABHD17B, ABHD5, ABI3BP, ABLIM1, ABLIM3, ACACB, ACER3, ACO1, ACOT11, ACSL1, ACSL4, ACSM3, ACSS2, ACTA2, ACTC1, ACTN1, ACTN2, ACVR1C, ADAM12, ADAM23, ADAM28, ADAMTS1, ADAMTS12, ADAMTS9, ADAMTSL1, ADAP2, ADCY5, ADGRB3, ADGRD1, ADGRE2, ADGRF5, ADGRG6, ADGRL3, ADGRL4, ADH1B, ADIPOQ, ADIPOR2, ADRA1A, AFAP1L1, AFDN, AGBL4, AGT, AKAP12, AKAP6, AKNA, ALCAM, ALDH1A1, ALK, ALOX5, ALPK2, ANGPT2, ANK2, ANK3, ANKRD1, ANKRD28, ANKRD44, ANO2, ANTXR1, ANXA3, AOAH, AP1S2, AP1S3, AP2A2, APBA2, APBB1IP, APOD, APOL6, AQP7, ARAP2, ARHGAP15, ARHGAP18, ARHGAP31, ARHGAP42, ARHGAP44, ARHGAP6, ARHGEF10L, ARHGEF17, ARHGEF7, ARL15, ASPA, ASPH, ASTN2, ATG7, ATL2, ATP10A, ATP6V0A2, ATP8B4, BACE2, BANK1, BCAT1, BCL11A, BCL11B, BCL2, BCO2, BICC1, BIN2, BIRC3, BLK, BLNK, BMP2K, BMP5, BMP6, BMPER, BMPR1B, BMX, BNC2, BTNL9, C6orf141, C7, CA8, CAB39L, CACNA1A, CACNA1C, CACNA1D, CACNA2D3, CACNB2, CADM1, CADM2, CADPS, CADPS2, CALCRL, CALD1, CAMK4, CAP2, CARD11, CARMIL1, CASQ2, CATSPERB, CAV1, CAVIN2, CCDC102B, CCDC3, CCDC80, CCDC85A, CCDC88C, CCDC92, CCL21, CCND3, CCSER1, CD163, CD163L1, CD226, CD247, CD36, CD38, CD44, CD53, CD69, CD74, CD9, CD96, CDC42SE2, CDH11, CDH13, CDH19, CDH2, CDH5, CDH6, CDIN1, CDK14, CDK15, CEMIP2, CEP128, CFAP54, CFH, CGNL1, CHL1, CHRM2, CHRM3, CHST11, CHST15, CHST9, CHSY1, CIDEA, CIDEC, CIITA, CLEC2D, CLIC5, CLMN, CLMP, CLSTN2, CLU, CMTM8, CMYA5, CNKSR3, CNTN4, CNTNAP3, CNTNAP3B, COBL, COL12A1, COL15A1, COL1A2, COL21A1, COL23A1, COL24A1, COL27A1, COL28A1, COL3A1, COL4A3, COL4A4, COL5A1, COL5A2, COL6A3, COL8A1, COLEC12, COLGALT2, CORIN, CPA3, CPE, CPEB4, CPM, CREB3L2, CRIM1, CRLS1, CRTC3, CSF1R, CSF2RA, CTIF, CTNNA3, CTNNBL1, CTNND2, CTSB, CTTNBP2, CXCL2, CYFIP2, CYRIB, CYTIP, CYYR1, DAAM2, DAB1, DAB2, DACH1, DAPK1, DCBLD1, DCC, DCLK1, DCN, DENND2A, DENND5B, DES, DGAT2, DGKB, DGKG, DGKI, DIP2C, DIPK1A, DIPK2B, DKK2, DLC1, DLGAP2, DMD, DNM3, DOCK10, DOCK2, DOCK4, DOCK5, DOCK8, DOCK9, DPF3, DPY19L2, DST, DSTN, DTHD1, EBF1, EBF2, EDIL3, EDN1, EDNRA, EEPD1, EFEMP1, EFNA5, EFNB2, EGFL7, EGFLAM, EGFR, EHBP1, EIF2AK3, ELK3, ELL2, EMB, EMCN, ENG, ENOX1, ENPEP, ENPP3, ENTREP1, ENTREP2, EPAS1, EPB41, EPB41L1, EPB41L4A, EPB41L4B, EPHA3, EPHA4, EPHA7, EPS8, ERBB3, ERBB4, ERG, ERN1, ESR1, ESRRG, ETS1, EXOC6, EXT1, EXTL3, EYA4, EZR, F13A1, F8, FAAH2, FABP4, FAM107B, FASN, FBLN1, FBLN5, FBN1, FBN2, FBXW7, FCGR2A, FCRL1, FCRL5, FER, FGD2, FGF1, FGF12, FGF13, FGF14, FHL2, FHL5, FHOD3, FIGN, FKBP5, FLI1, FLNA, FLNB, FLRT2, FLT1, FLT4, FMN1, FN1, FNDC3A, FNDC3B, FOXO1, FOXP2, FPR3, FREM1, FRMD3, FRMD4A, FRMD4B, FRMD5, FRMD6, FRY, FUT8, FYB1, FYN, GABRE, GALNT17, GALNT18, GAS7, GATA2, GBE1, GFOD1, GHR, GINS3, GJC1, GLCCI1, GLIS3, GMDS, GNG2, GNG7, GNLY, GNPTAB, GPAM, GPAT3, GPC6, GPD1, GPM6A, GPM6B, GPR155, GPR176, GPRIN3, GPT2, GRAMD1B, GRAP2, GRB10, GRIA1, GRIK2, GRIK3, GRIN2A, GRIN2B, GRIP2, GRK3, GSE1, GSN, GUCY1A1, GUCY1A2, GUCY1B1, GULP1, GYG2, HACD2, HCK, HCLS1, HDAC9, HDC, HECW2, HERPUD1, HIBCH, HK2, HLA-DRA, HLA-DRB1, HMCN1, HPGD, HPGDS, HPSE2, HRH1, HS3ST1, HS3ST3A1, HS6ST1, HSH2D, HSPA12A, HSPG2, HYCC1, IGF1, IGFBP5, IGFBP7, IGLL5, IGSF11, IGSF21, IKZF1, IKZF3, IL18R1, IL1R1, IL1RAPL2, IL33R, IL7, IL7R, INHBA, INPP4B, INPP5D, INSC, INTS6L, IQGAP2, IRAG1, IRF4, IRS2, ITGA1, ITGA10, ITGA4, ITGA6, ITGA8, ITGA9, ITGAL, ITGB8, ITGBL1, ITK, ITSN1, JCHAIN, KALRN, KAZN, KCNAB1, KCNH8, KCNIP1, KCNIP2, KCNMA1, KCNMB4, KCNQ1, KCNQ5, KCNT2, KDR, KHDRBS2, KHDRBS3, KIAA1217, KIAA1549, KIAA1671, KIAA1755, KIF13B, KIF26B, KIRREL3, KIT, KLHL13, KLHL23, KLHL29, KLHL4, KLHL6, KYNU, L3MBTL4, LAMA2, LAMA3, LAMA4, LAMB1, LAMC1, LBH, LCK, LCP1, LCP2, LDB2, LDB3, LEPR, LGMN, LGR4, LGR6, LHFPL6, LIFR, LIMS2, LIN7A, LIPE, LMO7, LMOD1, LMOD2, LNX1, LPAR1, LPIN1, LPL, LPP, LRIG3, LRP1B, LRRC4C, LRRTM4, LTBP2, LUM, LVRN, LYN, LYVE1, MAF, MAGI1, MAN1A1, MAOA, MAOB, MAP1B, MAPK10, MATN2, MBP, MCAM, MCF2L, MCTP1, MCTP2, ME1, MECOM, MEI1, MEIS2, MERTK, MEST, MFAP5, MGAT4C, MGLL, MGP, MGST1, MITF, MLIP, MLPH, MLXIPL, MME, MMRN1, MPP7, MRC1, MRC2, MS4A2, MS4A4A, MS4A4E, MS4A6A, MS4A7, MSI2, MSR1, MSRA, MSRB3, MTSS1, MTUS2, MUSK, MYBL1, MYBPC3, MYH11, MYH7, MYL2, MYL9, MYLK, MYLK3, MYO10, MYO16, MYO18B, MYO1B, MYO1F, MYO5A, MYOCD, MYOM1, MYOM2, MYOM3, MYOZ2, MYPN, MYRIP, NAALADL2, NAV2, NCAM1, NCAM2, NCOA3, NDRG1, NEBL, NEDD9, NEGR1, NET1, NEXN, NFASC, NGF, NHS, NKAIN2, NKAIN3, NLGN1, NLGN4X, NOSTRIN, NOTCH3, NOTCH4, NOX4, NPL, NPNT, NPR3, NR2F1, NR2F2, NRAP, NRCAM, NRG1, NRG3, NRIP1, NRK, NRP2, NRXN1, NRXN3, NTM, NTN1, NTRK2, NTRK3, NWD2, NXN, OBSCN, OGA, OPCML, OSBP2, OSBPL3, P2RX1, P2RY14, P2RY8, PACRG, PALD1, PALLD, PALMD, PARD3, PARD3B, PARD6G, PARP4, PARP8, PAWR, PAX5, PC, PCDH15, PCDH7, PCDH9, PCOLCE2, PCSK2, PCSK6, PDE1A, PDE1C, PDE3A, PDE3B, PDE4DIP, PDE5A, PDE7A, PDGFC, PDGFD, PDGFRB, PDK1, PDK4, PDLIM1, PDLIM5, PDPN, PDZD2, PDZRN3, PDZRN4, PECAM1, PECR, PELI1, PFKFB1, PFKFB3, PGM5, PID1, PIEZO2, PIK3AP1, PIK3CD, PIK3R5, PIK3R6, PIM2, PIP4K2A, PIP5K1B, PITPNC1, PKHD1L1, PKP2, PLA2G5, PLAAT3, PLCB1, PLCE1, PLCL1, PLCXD3, PLEKHG1, PLEKHH2, PLIN1, PLIN4, PLIN5, PLPP1, PLSCR4, PLXNA4, PNPLA2, PODXL, POSTN, POU2AF1, POU2F2, PPARG, PPARGC1A, PPFIA2, PPFIBP1, PPM1H, PPM1K, PPM1L, PPP1R12A, PPP1R12B, PPP1R16B, PPP1R1C, PPP1R9A, PPP2R1B, PPP2R2B, PPP2R5C, PRAG1, PRDM1, PRDM16, PREX1, PRIMA1, PRKAA2, PRKAG2, PRKAR2B, PRKCA, PRKCB, PRKCH, PRKCQ, PRKG1, PRKX, PROX1, PRSS23, PTEN, PTGER3, PTGIS, PTK2B, PTPN1, PTPN14, PTPN22, PTPRB, PTPRC, PTPRD, PTPRE, PTPRF, PTPRJ, PTPRM, PTPRS, PTPRZ1, PWWP3B, PXDNL, PYHIN1, RAB11FIP1, RAB27B, RAB30, RAB31, RAB44, RAD51B, RALGAPA2, RALGPS2, RALYL, RAMP3, RAP1GAP2, RAPGEF1, RAPGEF4, RASA3, RASGEF1C, RASGRF2, RASGRP1, RASGRP3, RASSF6, RBFOX1, RBM20, RBM47, RBPJ, RBPMS, RCAN2, REEP1, RELN, RERG, RESF1, RETREG1, RGCC, RGL1, RGS13, RGS5, RGS6, RHEX, RHOH, RHOJ, RIMS1, RIN3, RIPOR2, RIPOR3, RNF150, RNF152, ROBO1, RORA, RPS6KA2, RPS6KA5, RTN1, RTN3, RUNX1, RUNX3, RYR2, RYR3, SAMD3, SAMHD1, SAMSN1, SAT1, SCD, SCD5, SCML4, SCN3A, SCN7A, SCN9A, SDC2, SDK1, SEC14L1, SEL1L, SEL1L3, SELENOP, SELP, SEMA3A, SEMA3C, SEMA3D, SEMA4D, SEMA5A, SEMA5B, SEMA6A, SERPINE1, SERPINE2, SGCD, SGCG, SGK1, SH2D3C, SH3PXD2A, SH3RF1, SHANK3, SHC4, SHISA6, SHISA9, SIK2, SIPA1L2, SIPA1L3, SKAP1, SLAMF6, SLC12A2, SLC16A12, SLC16A7, SLC18A2, SLC19A3, SLC1A3, SLC22A23, SLC22A3, SLC24A3, SLC26A7, SLC2A3, SLC35F1, SLC38A1, SLC38A11, SLC39A11, SLC7A5, SLC7A6, SLC8A1, SLC8A3, SLC9A9, SLC9C1, SLCO2A1, SLCO2B1, SLFN12L, SLIT2, SLIT3, SMAD1, SMAD6, SMAP2, SMOC1, SMOC2, SMYD3, SNCA, SNCAIP, SNTB2, SNTG2, SOBP, SORBS1, SORBS2, SORCS1, SORL1, SORT1, SOX5, SOX6, SP140, SPARC, SPATS2, SPECC1, SPHKAP, SPOCK1, SRGAP3, SRGN, SRPX2, ST6GAL1, ST6GALNAC3, ST6GALNAC5, ST8SIA1, ST8SIA6, STAB1, STAB2, STAP1, STARD13, STAT4, STEAP4, STK10, STK17A, STK32A, STK32B, STK33, STK39, STK4, STON2, STOX2, STRBP, STX3, STXBP5, SULF1, SVEP1, SYK, SYNE1, SYNE2, SYNPO2, SYTL2, SYTL3, TACC1, TACC2, TAGLN, TBC1D1, TBC1D14, TBC1D9, TBX1, TBX2, TBX20, TBXAS1, TC2N, TEC, TECRL, TEK, TENM2, TENM3, TENM4, TENT5C, TESPA1, TET3, TFEC, TFPI, TGFBR2, TGFBR3, TGM2, THEMIS, THSD4, THSD7A, THSD7B, TLE1, TLL1, TLL2, TLR2, TMEM108, TMEM131L, TMEM132B, TMEM132C, TMEM156, TMEM164, TMEM178B, TMEM51, TMOD1, TMTC1, TNFAIP8, TNIK, TNNI3, TNNT2, TNS3, TNXB, TOX, TP53INP1, TPD52, TPO, TPRG1, TPSB2, TRABD2B, TRAF3IP3, TRDN, TRHDE, TRMT9B, TSPAN11, TSPAN18, TSPAN5, TSPEAR, TTC39C, TTLL7, TTN, TWIST2, TXK, TXNDC11, UNC13C, VAV3, VCAN, VEGFC, VIT, VKORC1L1, VOPP1, VWA5A, VWC2, VWF, WDFY4, WNT5B, WWP1, WWTR1, XBP1, XIRP2, XKR4, ZBTB7C, ZDHHC14, ZEB2, ZFHX3, ZNF117, ZNF215, ZNF366, ZNF521, ZNF536, ZNF710, ZNF831, ZNRF1
Column: 13073_2025_1580_MOESM2_ESM.xlsx-Table_S2-gene

Genes (1769): AASDHPPT, ABCA8, ABCB7, ABCC9, ABCD3, ABCF1, ABHD13, ABL2, ABLIM1, ABR, ACADM, ACBD3, ACBD6, ACIN1, ACLY, ACOT13, ACOT9, ACOX3, ACSF3, ACSS3, ACTA2, ACTN1, ACTN2, ACTN4, ACTR3, ADAM17, ADAMTS10, ADAMTS5, ADARB1, ADGRA2, ADGRE5, ADGRL2, ADH5, ADNP2, ADPRHL1, ADRA1A, ADSS2, AEBP1, AFAP1, AFF4, AFG2A, AGAP3, AGL, AGPAT3, AGPAT4, AGTPBP1, AHNAK, AKAP8, AKNA, AKT2, ALDH18A1, ALKBH3, ALS2, AMBRA1, AMFR, AMY2B, ANAPC10, ANAPC16, ANGPTL2, ANKLE2, ANKMY2, ANKRD11, ANKRD28, ANKRD36C, ANKRD46, ANKRD6, ANO1, ANTXR1, ANTXR2, ANXA1, ANXA2, ANXA7, AP1G1, AP2A1, AP2B1, AP3D1, AP4S1, AP5M1, APCDD1, APOOL, APPBP2, ARAP3, AREL1, ARF4, ARFGAP2, ARFGAP3, ARGLU1, ARHGAP1, ARHGAP23, ARHGAP24, ARHGAP30, ARHGAP6, ARHGEF1, ARHGEF17, ARHGEF2, ARHGEF28, ARHGEF40, ARID1B, ARID3B, ARID4B, ARID5A, ARIH1, ARL13B, ARL6IP5, ARMC8, ARMC9, ARPC2, ASAH1, ASAP2, ASCC2, ASMTL, ASXL1, ATAD1, ATAD2B, ATF6B, ATG4B, ATG5, ATN1, ATP10A, ATP11C, ATP1A2, ATP2B1, ATP2B4, ATP5F1C, ATP5MK, ATP5PB, ATP5PF, ATP6V0A1, ATP6V0E1, ATP6V1H, ATP8B2, ATP9A, ATRX, ATXN2, ATXN2L, AUH, AVEN, AXIN1, AXL, BACE2, BAZ1A, BAZ1B, BAZ2A, BCAR1, BCL7C, BCL9, BCL9L, BCLAF1, BDP1, BET1, BHLHE40, BICD1, BIN3, BLCAP, BLTP3B, BMP1, BMP5, BMPR2, BOC, BOD1L1, BPTF, BRAF, BRD1, BRD2, BRD4, BRD9, BRF1, BSDC1, BSG, BTBD3, C1orf159, C1orf21, C1orf52, C2CD5, C2orf42, C5orf24, C9orf85, CABIN1, CACNA2D3, CACNB4, CALD1, CAMKK2, CAMSAP2, CAMTA1, CANX, CAPN2, CAPRIN2, CAPS2, CAPZB, CARS1, CARS2, CASC3, CASP7, CAVIN1, CBFB, CC2D2B, CCAR1, CCDC102B, CCDC141, CCDC180, CCDC28A, CCDC3, CCDC32, CCDC57, CCDC88A, CCDC91, CCDC93, CCM2, CCN1, CCN2, CCNC, CCNH, CCNK, CCNL1, CCNL2, CCNYL1, CCPG1, CD163, CD36, CD38, CD44, CD93, CDC42BPB, CDC50A, CDH11, CDH2, CDIN1, CDK11B, CDK12, CDK17, CDK5RAP2, CECR2, CELF2, CEP135, CEP164, CEP192, CEP44, CEP89, CEPT1, CERS5, CERS6, CFAP36, CFAP69, CFD, CFDP1, CFH, CFLAR, CGGBP1, CHCHD3, CHD2, CHD3, CHD4, CHD8, CHFR, CHLSN, CHM, CHMP4B, CHPT1, CHRM3, CHST7, CHST9, CHURC1, CIAO2A, CIRBP, CKMT2, CLASP1, CLASRP, CLCN3, CLIC4, CLIC5, CLINT1, CLIP1, CLIP2, CLPTM1, CLTB, CMAS, CMC1, CMTM4, CMTR1, CMYA5, CNOT10, CNOT4, CNTNAP2, COA1, COG2, COG7, COL12A1, COL14A1, COL16A1, COL18A1, COL1A1, COL1A2, COL3A1, COL5A1, COL6A1, COL6A2, COPA, COPG1, COPS4, COPS5, COPZ1, COTL1, COX10, COX19, COX20, COX6C, CPLANE1, CPNE1, CPNE2, CPNE3, CPT1A, CPVL, CPXM2, CRADD, CREB1, CREB3L2, CREG1, CRIP2, CRK, CRLS1, CROCC, CRTC1, CRY1, CRY2, CSAD, CSNK1D, CSNK1E, CSNK1G2, CSPP1, CSRP1, CTBP1, CTBS, CTCF, CTIF, CTNNA3, CTNNB1, CTTN, CTTNBP2, CUBN, CUL2, CUL3, CUL9, CWC25, CWC27, CWF19L1, CYB5A, CYFIP1, CYP20A1, CYTH4, D2HGDH, DAAM1, DAB2IP, DAPK2, DAPK3, DAZAP1, DCAF1, DCAF10, DCAF17, DCAF6, DCAKD, DCN, DCP1B, DCTN2, DCTN5, DCUN1D2, DCUN1D5, DDAH1, DDB1, DDHD1, DDX1, DDX24, DDX42, DDX50, DDX59, DEAF1, DECR1, DELE1, DENND2B, DENND4B, DENND5A, DERA, DGCR8, DGKI, DHX30, DHX32, DHX35, DHX36, DHX57, DIAPH1, DLAT, DLD, DLG5, DLGAP4, DMPK, DMWD, DNAH1, DNAJC13, DNAJC15, DNAJC3, DNAJC5, DNAJC7, DNAL1, DNMT1, DNMT3A, DOCK6, DOK5, DOT1L, DPF3, DPH5, DPP4, DPP9, DPY19L2, DPY19L3, DPYSL3, DR1, DRAM2, DRC9, DSCAML1, DSTYK, DTNA, DTWD1, DVL3, DYNC1H1, DYNC1LI2, DZIP1L, EBF1, ECHDC1, EDA, EDEM3, EDIL3, EEA1, EED, EEF1D, EEIG2, EFL1, EFNA5, EFTUD2, EGFLAM, EGR1, EHBP1L1, EHD1, EHD4, EHMT1, EIF2B1, EIF3A, EIF3D, EIF3L, EIF4G1, ELAPOR2, ELAVL1, ELK4, ELL, ELMOD2, ELN, ELOVL5, EMB, EMC2, EML1, EML4, EMP1, ENAH, ENG, ENSA, ENTPD1, ENY2, EOGT, EP400, EPM2AIP1, EPN1, ERCC1, ERCC3, ERP44, ESCO1, ESRRG, ETFDH, EVC, EVI5, EVL, EWSR1, EXD3, EXOC6B, EXOC7, EXOSC10, EYA4, F13A1, F8, FAF2, FAM107B, FAM133B, FAM135A, FAM162A, FAM168B, FAM171A1, FAM177A1, FAM193A, FAM193B, FAM204A, FAM20A, FAM222B, FAM228B, FAP, FARP2, FAS, FASTKD1, FBRSL1, FBXL17, FBXL18, FBXL2, FBXL7, FBXO11, FBXO17, FBXO31, FBXO40, FBXO8, FERMT2, FERRY3, FGD4, FGD6, FGF12, FGFR1, FHIP1A, FHIP2B, FHOD3, FIGN, FIRRM, FKBP3, FLNA, FLOT1, FN1, FOS, FOSB, FOXP2, FRA10AC1, FRMD3, FRMD8, FYB2, GAB3, GABBR1, GAK, GALNS, GALNT17, GARRE1, GAS2, GASK1B, GATAD2A, GATAD2B, GCA, GCLC, GCN1, GDAP1, GDAP2, GEM, GFM2, GFOD2, GGA1, GGA2, GGA3, GGNBP2, GIGYF1, GIPC1, GLI2, GLIPR2, GLIS1, GLRX, GLS, GLUD1, GMEB1, GNAS, GNB1, GNB5, GNG5, GNL1, GNL2, GNPDA2, GNS, GOLGA2, GOLGA3, GOLGA4, GOLGA8A, GOLM1, GOLM2, GON4L, GOSR1, GPC6, GPD1L, GPHN, GPR173, GPR176, GRAMD1A, GRB10, GRID1, GRIPAP1, GRK2, GSE1, GSTO1, GTF2A2, GTF2E2, GTF3C2, GTF3C3, GTPBP1, GUF1, GYPC, HABP4, HADH, HADHA, HADHB, HAT1, HBS1L, HDAC1, HDAC3, HDAC5, HDAC7, HDGFL3, HDHD5, HDLBP, HECTD2, HEG1, HEXD, HIP1, HIPK1, HIVEP1, HK1, HLA-DPB1, HMGB1, HMGXB4, HNRNPH1, HNRNPL, HNRNPLL, HNRNPM, HOOK3, HPS4, HSD17B4, HSF1, HSP90AA1, HSPA5, HSPB7, HSPG2, HTT, HYCC1, IARS2, ICE2, ID1, IDH1, IER2, IFITM3, IFNGR1, IFNGR2, IFT43, IFT52, IFT54, IFT57, IGBP1, IKZF2, IL1RAPL1, IL4R, ILF3, ILK, ILKAP, IMMP1L, INF2, ING5, INHBA, INO80, INO80D, INTS11, INTS3, INTS7, INTS8, IPMK, IPPK, IQCJ-SCHIP1, IQGAP1, IRAG1, IRF2, IRF3, IRS1, ISCA1, IST1, ITCH, ITGA11, ITGA8, ITGAL, ITGBL1, IWS1, JAM3, JAZF1, JKAMP, JMJD1C, JUNB, JUND, KALRN, KANK1, KANK2, KANSL3, KATNAL2, KATNIP, KCMF1, KCNJ8, KCNQ5, KCNT2, KCTD10, KCTD12, KCTD8, KDELR1, KDM2A, KDM3B, KDM4C, KHDC4, KHDRBS1, KIAA1671, KIDINS220, KIF1B, KIF21A, KIF26B, KIF3B, KIF5B, KIFC3, KIRREL1, KLHL18, KLHL22, KLHL24, KLHL27, KLHL28, KLHL8, KMT2A, KMT2C, KMT2D, KMT2E, KMT5A, KPNA4, KPNA6, KPNB1, KSR1, LAMA3, LAMA5, LAMB2, LAMC1, LAMP2, LANCL1, LANCL2, LAPTM4A, LARGE1, LATS2, LDB3, LDLR, LDLRAD4, LEF1, LENG8, LHFPL2, LIMA1, LIMK2, LIMS1, LIN7A, LMBR1L, LMBRD2, LMCD1, LMF1, LMNA, LMO3, LMOD1, LNPEP, LNPK, LOXL1, LOXL2, LOXL3, LPCAT1, LPIN2, LPL, LRIG2, LRRC2, LRRC41, LRRC4C, LRRC58, LRRFIP1, LSM14A, LSM6, LSM8, LSP1, LTBP3, LUC7L, LUC7L3, LUZP1, LYRM7, MACF1, MAD1L1, MAGED1, MAGT1, MAMDC2, MAN1A1, MAN2C1, MAP2K2, MAP2K3, MAP3K2, MAP3K20, MAP4, MAP7D1, MAP7D3, MAPK1, MAPK6, MAPK8IP3, MAPKBP1, MARK4, MAST4, MAU2, MBNL2, MBNL3, MCAM, MCEE, MCM3AP, MCU, MCUB, MDM4, MECP2, MED1, MED13, MED15, MED24, MEF2D, MEOX1, METAP1, METTL15, METTL16, METTL25, MFF, MFN1, MFSD8, MGRN1, MICAL2, MIDEAS, MIDN, MIER1, MIER2, MINDY3, MINK1, MITD1, MITF, MKLN1, MLIP, MLLT1, MLLT6, MMADHC, MMRN2, MOB1A, MOK, MORC4, MPPED2, MRC2, MRPL1, MRPL13, MRPL20, MRPL42, MRPS25, MRPS27, MRPS31, MRPS9, MRS2, MSANTD2, MSN, MSRB3, MTA3, MTCL2, MTFR1, MTHFD2L, MTIF3, MTM1, MTMR1, MTMR12, MTMR2, MTMR6, MTREX, MTUS1, MTX2, MVP, MXI1, MXRA5, MXRA7, MYADM, MYBPC3, MYH10, MYH11, MYH7B, MYH9, MYL9, MYLK, MYLK3, MYO15B, MYO18B, MYO1C, MYO1D, MYO1E, MYO9B, MYOF, MYOM2, MYOM3, MYOZ2, MYPN, MYRIP, MZF1, N4BP2L2, NACA, NADSYN1, NAGK, NARF, NASP, NCAM1, NCBP3, NCKAP5L, NCOA2, NCOR1, NDE1, NDFIP2, NDRG1, NDRG4, NDST1, NDUFA12, NDUFA5, NDUFB1, NDUFB6, NDUFS1, NDUFS4, NDUFV2, NEBL, NECTIN2, NEGR1, NEK6, NEMF, NEO1, NET1, NFATC1, NFATC2, NFATC2IP, NFIA, NFKB1, NFX1, NGLY1, NHLRC2, NHS, NHSL2, NIBAN2, NINL, NISCH, NLGN1, NLRC5, NLRP1, NNT, NOAZFP, NOD1, NOL4L, NONO, NOTCH1, NOVA1, NPDC1, NRBP1, NRDE2, NRG2, NRG3, NRP2, NSD2, NSL1, NSMCE4A, NSUN2, NT5DC1, NTRK2, NTRK3, NUCB1, NUCKS1, NUDC, NUMA1, NUMBL, NUP153, NUP188, NUP42, NUP98, NVL, OBI1, OBSCN, OCIAD1, ODF2, ODF2L, OFD1, OGG1, OLA1, OPHN1, ORC4, ORC5, ORMDL1, OSBP, OSBPL10, OSGEP, OSMR, OTUD5, OTUD7B, P2RX4, P2RY14, P2RY8, P3H2, PABPN1, PACS2, PAFAH1B1, PAG1, PAIP1, PANK2, PAPOLA, PARD3B, PARG, PARP6, PARVA, PBRM1, PCBP2, PCBP3, PCDH7, PCED1B, PCGF3, PCSK7, PDCD10, PDCD6, PDE1C, PDE7A, PDE7B, PDLIM3, PDLIM7, PDXDC1, PDXK, PDZD2, PELI2, PER2, PEX2, PEX3, PEX7, PFKFB3, PGGT1B, PGM3, PGRMC2, PGS1, PHACTR1, PHF2, PHF6, PHF8, PHKB, PHLDB1, PHRF1, PHTF1, PHYKPL, PI4KA, PI4KB, PIAS2, PID1, PIEZO1, PIGF, PIGK, PIGU, PIK3C3, PIK3R1, PIKFYVE, PILRB, PIP4P2, PIP5K1A, PIP5K1B, PIP5K1C, PIR, PISD, PITPNA, PITRM1, PKD1, PKD2, PKIA, PKNOX1, PKP2, PLAUR, PLCL1, PLCL2, PLCXD3, PLD1, PLEC, PLEKHA5, PLEKHG2, PLEKHG5, PLEKHM2, PLEKHO1, PLGRKT, PLPP3, PLS3, PLXND1, PMEPA1, PMP22, PMPCB, PNISR, PNN, POC5, POGZ, POLDIP3, POLE, POLG, POLR2A, POLR2F, POMP, POPDC2, POSTN, POT1, POU2F2, POU6F1, PPA2, PPARD, PPARGC1A, PPARGC1B, PPCDC, PPFIA2, PPIG, PPIL2, PPM1G, PPM1K, PPP1R12A, PPP1R12C, PPP1R13L, PPP2CB, PPP6C, PPP6R1, PRCC, PRKAR1B, PRKCI, PRKD2, PRKN, PRKRIP1, PRMT3, PRNP, PROSER1, PRPF3, PRPF38B, PRPF40A, PRPF6, PRPSAP1, PRPSAP2, PRRC2A, PRRC2B, PRRC2C, PRSS23, PRXL2A, PSD3, PSMA3, PSMB1, PSMD12, PSMF1, PTAR1, PTBP1, PTEN, PTPN11, PTPN21, PTPN5, PTPRK, PTRH2, PTS, PTTG1IP, PUDP, PUS7L, PXDN, PXDNL, QKI, QRICH1, QRSL1, RAB11FIP1, RAB11FIP2, RAB11FIP3, RAB35, RAB3GAP2, RAB5A, RAB6A, RABEP1, RABEP2, RABEPK, RABL6, RAD54L2, RAD9A, RAI1, RAI14, RALY, RALYL, RANBP17, RAP1B, RARA, RARB, RASA3, RASGEF1B, RASSF1, RBBP6, RBCK1, RBM10, RBM12B, RBM14-RBM4, RBM20, RBM23, RBM25, RBM26, RBM39, RBM4, RBM45, RBM5, RBM6, RBMS1, RCC1L, RCC2, RCHY1, RCN3, RCOR1, RCSD1, RELB, RELCH, REPS1, REST, RETREG1, RFX1, RFX2, RFX3, RGMA, RGS12, RGS3, RHOA, RHOBTB3, RHOT1, RIC1, RICTOR, RIF1, RIMKLB, RINT1, RIOK3, RIPK1, RIPOR1, RLF, RMC1, RMDN1, RNF11, RNF121, RNF13, RNF135, RNF144B, RNF150, RNF168, RNF19B, RNF213, RNF216, RNF4, RNLS, RNPC3, RNPS1, RO60, ROCK2, ROR2, RPE, RPL31, RPL38, RRBP1, RRP12, RSPRY1, RSRC2, RTF1, RTRAF, RUFY1, RUFY2, RUNX1, RXRA, RYR2, RYR3, SAE1, SAFB, SAFB2, SAMD4A, SAMD4B, SAMTOR, SAP130, SAP30BP, SAR1A, SARM1, SART3, SBNO1, SBNO2, SCAF11, SCN5A, SCN7A, SCYL2, SCYL3, SEC13, SEC16A, SEC22A, SEC23A, SEC24A, SEC24C, SEC31A, SEC63, SECISBP2, SEH1L, SEL1L, SELENOO, SELENOT, SENP2, SENP5, SERINC1, SERINC3, SERPINE1, SERPINE2, SERPINH1, SESN1, SETBP1, SETX, SF1, SF3A3, SF3B1, SF3B2, SFI1, SGCD, SGCG, SGK1, SGMS1, SGSM2, SH2B1, SH3BP2, SH3BP4, SH3GL1, SH3PXD2A, SHISA5, SHLD2, SHPRH, SIAH1, SIDT2, SIK2, SIK3, SIMC1, SIN3A, SIN3B, SIPA1L3, SIRAL2, SIRT5, SKI, SKIC8, SKIL, SLC12A4, SLC15A4, SLC16A7, SLC17A5, SLC20A1, SLC23A2, SLC25A12, SLC25A25, SLC25A33, SLC25A36, SLC25A40, SLC35H1, SLC37A3, SLC38A10, SLC43A2, SLC44A2, SLC44A5, SLC4A7, SLC66A2, SLC8A1, SLC9A1, SLCO2A1, SLIRP, SLIT3, SLK, SMAD7, SMAP1, SMARCA1, SMARCA4, SMARCAD1, SMARCB1, SMARCC1, SMARCC2, SMC3, SMC4, SMG6, SMPD4, SMTN, SMURF1, SMURF2, SMYD2, SNAP23, SNAPC3, SNRNP200, SNRNP48, SNRNP70, SNTB2, SNX13, SNX14, SNX18, SNX25, SNX3, SNX30, SNX8, SORBS2, SORBS3, SP2, SPACA6, SPAG9, SPARC, SPATA6L, SPATS2, SPCS2, SPCS3, SPEN, SPG7, SPI1, SPIRE1, SPNS2, SPTAN1, SPTLC1, SRBD1, SREK1, SREK1IP1, SRL, SRP14, SRP54, SRP68, SRP72, SRRM1, SRRT, SRSF10, SRSF11, SRSF4, SRSF7, SS18L1, SSBP3, SSBP4, SSH1, SSH2, SSR1, ST7, STARD3, STAT2, STAU1, STAU2, STK10, STK17A, STK35, STK38L, STK40, STMP1, STRADB, STRIP1, STRN, STX12, STX16, STX5, STXBP4, STXBP6, SUCLG1, SUCLG2, SUGCT, SUGP2, SUN1, SUPT5H, SUPT6H, SYMPK, SYNJ2, SYNPO, SYNPO2, SZT2, TADA2A, TAF1, TAF11, TAGLN, TAOK2, TATDN1, TBC1D22B, TBC1D23, TBC1D32, TBC1D4, TBC1D8, TBCA, TBPL1, TBX2, TCAIM, TCEA1, TCF25, TCF3, TCTN3, TDRD3, TEAD4, TECPR1, TECPR2, TECRL, TENM2, TENT2, TENT4A, TEP1, TERF2, TERF2IP, TES, TET2, TEX2, TFB1M, TFDP1, TGFB1, TGFBR1, TGFBR2, THAP6, THBS2, THOC2, THOC7, THRB, THSD4, TIMMDC1, TLL1, TLN1, TM9SF4, TMED2, TMEM106B, TMEM161B, TMEM164, TMEM168, TMEM181, TMEM182, TMEM184B, TMEM184C, TMEM209, TMEM233, TMEM242, TMEM245, TMEM248, TMEM255B, TMEM259, TMEM263, TMEM33, TMEM41B, TMEM51, TMEM65, TMEM87A, TMEM94, TMF1, TMLHE, TMOD3, TMTC2, TMX1, TMX3, TNC, TNFAIP2, TNFRSF10D, TNFRSF21, TNIK, TNK2, TNNT2, TNPO2, TNRC18, TNXB, TOM1L1, TOMM70, TOP3A, TOR1AIP2, TP53BP1, TP53BP2, TPD52L2, TPM2, TPM3, TPM4, TPST1, TRAF3, TRAF5, TRAK2, TRAM2, TRAPPC10, TRAPPC11, TRAPPC8, TRDN, TRIM23, TRIM26, TRIM37, TRIM38, TRIM54, TRIM56, TRIP10, TRIP11, TRIQK, TRIR, TRRAP, TRUB1, TSC2, TSC22D2, TSEN15, TSG101, TSLIG3B, TSNARE1, TSPAN4, TTC1, TTC3, TTC39B, TTC7A, TTC7B, TTF2, TTI1, TTLL3, TTN, TTYH3, TUBB6, TUBE1, TUBGCP2, TUBGCP3, TULP3, TULP4, TVP23B, TWSG1, TXLNA, TXNIP, TYK2, TYMP, TYW3, TYW5, UACA, UBA2, UBA3, UBA5, UBA6, UBAP2L, UBC, UBE2D1, UBE2D2, UBE2J2, UBE2L3, UBE2Q2, UBE2Z, UBE4A, UBP1, UBR1, UBR3, UBR4, UBTF, UBXN2B, UBXN4, UCHL5, UCK2, UFD1, UGP2, ULK1, ULK4, UMAD1, UNC5B, UNK, UPF1, UPF2, UPF3B, UQCC5, UQCRC2, USF2, USP11, USP12, USP14, USP15, USP20, USP22, USP24, USP28, USP32, USP36, USP4, USP42, USP45, USP6NL, UTP23, UTP6, VAC14, VASP, VAV2, VCAN, VCL, VCPIP1, VCPKMT, VDAC3, VEGFD, VIM, VMP1, VPS36, VPS37A, VPS37B, VPS37C, VPS50, VPS51, VPS53, VRK2, VRK3, VTI1A, VWA8, VWC2, WASHC4, WASL, WDFY2, WDFY3, WDR1, WDR11, WDR27, WDR36, WDR45B, WDR7, WDR74, WIPF2, WNK2, WNT2B, WSB1, WSB2, WTAP, WTIP, WWC2, WWP2, WWTR1, XPA, XPC, XPR1, YARS2, YJU2B, YLPM1, YME1L1, YY1AP1, ZBED4, ZBTB20, ZBTB21, ZBTB35, ZBTB4, ZBTB7A, ZC3H12B, ZC3H12C, ZC3H15, ZC3H18, ZC3H6, ZC3H7A, ZC3H7B, ZCCHC10, ZCCHC4, ZFAND1, ZFP36, ZFP90, ZFYVE26, ZFYVE27, ZFYVE28, ZFYVE9, ZKSCAN1, ZMIZ1, ZMIZ2, ZMYND8, ZNF136, ZNF138, ZNF143, ZNF160, ZNF253, ZNF26, ZNF263, ZNF274, ZNF276, ZNF277, ZNF318, ZNF333, ZNF346, ZNF398, ZNF407, ZNF423, ZNF43, ZNF432, ZNF493, ZNF496, ZNF507, ZNF587, ZNF611, ZNF680, ZNF69, ZNF761, ZNF783, ZNF83, ZNFX1, ZSCAN18, ZSWIM4, ZSWIM6, ZSWIM7, ZSWIM8, ZZEF1
Column: 13073_2025_1580_MOESM2_ESM.xlsx-Table_S5-gene_symbol

Paper: PMC12751894 (part 1 of 3)
